Paper: PMC5006166 (part 18 of 26)
Source: Rummagene, which extracts columns of genes from supplementary tables. Genes are given as human symbols even where the study used another organism, and not in the table's order.

Column: srep32404-s2.csv--gene_19
Caption: Supplementary Information
Genes (2434): AADAC, ABCA1, ABCA12, ABCA13, ABCA4, ABCA7, ABCB5, ABCC5, ABCC6, ABCC9, ABCF1, ABCF2, ABCG2, ABHD16A, ABHD17C, ABI3BP, ABLIM1, ABLIM3, ABO, ABRAXAS2, ABTB2, ACAD11, ACAN, ACBD6, ACKR1, ACO1, ACOT9, ACSM1, ACSS1, ACTG1, ACVR1, ADA2, ADAD1, ADAM12, ADAM19, ADAM22, ADAM23, ADAM28, ADAM32, ADAMTS12, ADAMTS16, ADAMTS18, ADAMTS5, ADAMTS6, ADAMTS9, ADAMTSL1, ADAMTSL3, ADARB1, ADCY10, ADCY8, ADCY9, ADD2, ADGRD1, ADGRE1, ADGRF1, ADGRF5, ADGRL2, ADGRL3, ADPRS, ADRA1A, ADRA1B, ADRA1D, AEBP1, AFAP1, AFF1, AFF3, AFG2B, AGBL1, AGBL3, AGBL4, AGER, AGPAT1, AGTR2, AHRR, AIFM2, AIG1, AJAP1, AK5, AK9, AKAP1, AKAP12, AKAP13, AKAP19, AKAP7, AKAP9, AKNA, AKNAD1, AKR1C3, ALCAM, ALDH18A1, ALDH1A2, ALDH1L1, ALDH2, ALDH9A1, ALG6, ALG8, ALK, ALKBH8, ALOX15, ALPK1, ALPL, ALX4, AMPH, ANGPT1, ANGPTL4, ANK1, ANK2, ANK3, ANKLE1, ANKRD11, ANKRD12, ANKRD17, ANKRD22, ANKRD26, ANKRD44, ANKRD6, ANKS1B, ANO2, ANO3, ANPEP, ANXA11, ANXA5, ANXA6, ANXA9, AOAH, AOX1, AP1G1, AP1S3, APBB1IP, APCDD1, APEH, APLP2, APOBEC3H, APOBEC4, APOLD1, APOM, APTX, AQR, ARAP2, ARB2A, ARC, ARG1, ARHGAP10, ARHGAP11B, ARHGAP15, ARHGAP20, ARHGAP24, ARHGAP31, ARHGAP35, ARHGAP42, ARHGEF10, ARHGEF18, ARHGEF28, ARHGEF3, ARID1B, ARID3A, ARID5B, ARL15, ARMH4, ARNT2, ARPC5, ARSG, ARVCF, ASCC2, ASPA, ASPH, ASTN1, ASTN2, ATCAY, ATE1, ATF6, ATF6B, ATG5, ATL1, ATM, ATOH7, ATP10A, ATP11A, ATP13A4, ATP2C2, ATP6V0A4, ATP6V1B1, ATP6V1C2, ATP8A1, ATP8A2, ATP8B1, ATP9A, ATRNL1, ATXN1, ATXN2, AUH, AUP1, AVEN, AVL9, B3GAT2, BABAM1, BACE2, BACH1, BACH2, BAG6, BAIAP2, BANK1, BANP, BARX1, BARX2, BAZ1A, BAZ1B, BAZ2B, BBOX1, BBS9, BCAP29, BCAR1, BCAS1, BCAS3, BCAT1, BCHE, BCL11A, BCL11B, BCL2, BCL2L11, BCO2, BCR, BDNF, BEND5, BEND7, BFSP2, BID, BIN1, BIN2, BIVM, BLK, BLM, BLTP1, BLTP3A, BMAL1, BMAL2, BMP5, BMP6, BMPER, BMPR1A, BNC2, BORCS7, BORCS8, BPIFA1, BPIFA3, BPIFC, BRAP, BRD2, BRINP2, BRINP3, BRIP1, BSN, BTBD9, BTN2A1, BTN3A2, BTRC, C12orf42, C12orf56, C12orf75, C14orf132, C14orf39, C17orf78, C1QTNF7, C1orf159, C1orf174, C2, C22orf31, C2CD2, C6orf15, C6orf47, C7, C8B, C8orf34, CA10, CAB39L, CABS1, CACNA1A, CACNA1C, CACNA1E, CACNA2D1, CACNA2D2, CACNA2D3, CACNA2D4, CACNB1, CACNB2, CACNB4, CADM2, CADM3, CADPS, CADPS2, CALCA, CALCR, CALN1, CAMK1D, CAMK1G, CAMK2B, CAMK2D, CAMK4, CAMKK1, CAMKMT, CAMSAP1, CAMSAP2, CAMTA1, CANX, CAPN14, CAPN2, CAPSL, CARD9, CARMIL1, CASP8, CASP8AP2, CASQ2, CAST, CASZ1, CATSPER3, CAV2, CBX7, CCDC102A, CCDC146, CCDC148, CCDC170, CCDC3, CCDC33, CCDC38, CCDC62, CCDC63, CCDC68, CCDC69, CCDC81, CCDC83, CCDC91, CCHCR1, CCM2, CCND1, CCND3, CCNJL, CCNY, CCR2, CCSER1, CCT2, CD160, CD163, CD163L1, CD200, CD226, CD247, CD276, CD2AP, CD3E, CD44, CD53, CD55, CD6, CD80, CDC37, CDC42BPA, CDC42BPB, CDC42BPG, CDCA7L, CDCP1, CDH12, CDH13, CDH15, CDH2, CDH23, CDH26, CDH4, CDH5, CDH8, CDH9, CDK10, CDK12, CDK14, CDK5RAP1, CDK5RAP2, CDK6, CDK8, CDKAL1, CDKN1B, CDKN2A, CDKN2B, CDSN, CDYL, CEACAM20, CELA1, CELF2, CELSR1, CEMIP, CEMIP2, CENPP, CENPQ, CEP112, CEP152, CEP43, CEP57L1, CEP89, CERS6, CES1, CES5A, CETP, CFAP43, CFAP44, CFAP47, CFAP58, CFAP77, CFB, CFDP1, CFH, CFHR3, CFTR, CHD6, CHMP4C, CHN1, CHN2, CHRM2, CHRNA1, CHRNA5, CHRNG, CHST15, CHST3, CIITA, CILK1, CILP, CILP2, CISD1, CKAP5, CKM, CLASP2, CLCN6, CLDN10, CLDN14, CLEC12B, CLEC16A, CLEC4M, CLINT1, CLPTM1L, CLSTN2, CLVS1, CLYBL, CMIP, CMTM7, CMTM8, CMTR1, CNDP2, CNGB3, CNNM2, CNOT1, CNOT2, CNPY3, CNST, CNTN1, CNTN4, CNTN5, CNTN6, CNTNAP2, CNTNAP4, CNTNAP5, COG3, COG5, COL11A1, COL11A2, COL12A1, COL13A1, COL14A1, COL17A1, COL18A1, COL19A1, COL1A2, COL22A1, COL23A1, COL25A1, COL26A1, COL27A1, COL2A1, COL4A1, COL4A2, COL4A3, COL5A1, COL8A2, COMMD1, COMMD10, CORIN, CORO7, COTL1, COX7B2, CPAMD8, CPB1, CPEB4, CPLX2, CPM, CPN1, CPN2, CPNE4, CPNE7, CPNE9, CPQ, CPS1, CPT1A, CR1, CRADD, CRB1, CREB3L2, CREB5, CREBL2, CRHR1, CRMP1, CRNKL1, CRP, CRTC1, CRTC3, CRX, CRYAA, CRYL1, CSF1R, CSGALNACT1, CSMD1, CSMD2, CSMD3, CSNK2A1, CSNK2A2, CSRNP3, CST2, CSTA, CT83, CTDSPL, CTLA4, CTNNA2, CTNNA3, CTNND2, CTSH, CUL9, CUX1, CUX2, CXADR, CYB5B, CYP1B1, CYP27C1, CYP2C19, CYP2C8, CYP4F8, CYP7B1, CYRIB, CYTH1, DAAM1, DAB1, DAB2, DACH1, DAGLA, DAP, DAPK1, DARS1, DBN1, DBNDD1, DBNL, DCBLD1, DCC, DCDC1, DCDC2, DCHS1, DCHS2, DCLK1, DCLK2, DCLK3, DCP1B, DCSTAMP, DCT, DCUN1D5, DDRGK1, DEF8, DENND10, DENND1A, DENND1B, DENND2A, DENND3, DENND4A, DENND4B, DEPDC5, DERA, DEUP1, DGKB, DGKH, DGKQ, DHODH, DHRS3, DHX16, DIDO1, DIO1, DIP2C, DKK2, DKK3, DLC1, DLG2, DLGAP1, DMD, DMPK, DMRT1, DNAAF10, DNAH11, DNAH3, DNAH6, DNAH8, DNAH9, DNAJC24, DNAJC6, DNASE2B, DNER, DNM3, DNMBP, DNTTIP1, DOCK1, DOCK2, DOCK3, DOCK4, DOCK5, DOCK7, DOCK8, DOK6, DOT1L, DPEP1, DPH2, DPP10, DPP8, DPY30, DPYD, DPYSL2, DRAM1, DRC4, DRD2, DRGX, DROSHA, DSCAM, DSCAML1, DSE, DSTYK, DTHD1, DTNB, DTWD2, DTX4, DUS4L, DUSP14, DUSP16, DUXA, DYM, DYNC1I1, DYNC2H1, DYSF, DZANK1, E2F1, E2F3, EBF1, EBF3, EBF4, ECI2, ECM2, EFCAB11, EFCAB14, EFCAB6, EFEMP1, EFHC2, EHMT1, EHMT2, EIF2AK1, EIF2B3, EIF3A, EIF3F, EIF3K, EIF3L, EIF4G1, ELAVL4, ELF1, ELL, ELMO1, ELP1, EMC8, EMILIN2, EML2, EML6, ENAH, ENPEP, EPHA5, EPHX1, EPO, EPSTI1, ERAP2, ERBB3, ERBB4, ERC2, ERCC4, ERG, ERGIC1, ERICH3, ERO1A, ERO1B, ERP44, ESPL1, ESR1, ESRRG, ETAA1, ETFB, ETS1, ETV6, EVA1C, EXOC1, EXOC4, EXOSC2, EXT1, EYA2, EYA4, EYS, F13A1, F2, FA2H, FAM110B, FAM124B, FAM135B, FAM13A, FAM149A, FAM184B, FAM217A, FAM227B, FAM234A, FAM3C, FAM53B, FAM78B, FARP1, FARS2, FARSA, FAS, FAT1, FAT3, FAT4, FBLIM1, FBLN1, FBLN2, FBN2, FBXL17, FBXL20, FBXL22, FBXL7, FBXO11, FBXO15, FBXO21, FBXO38, FBXO42, FBXW11, FCER1A, FCGR2A, FDFT1, FECH, FEN1, FER, FERRY3, FGD5, FGD6, FGF10, FGF13, FGF14, FGF7, FGGY, FHIT, FHOD3, FKBP6, FKTN, FLACC1, FLNB, FLT1, FMN2, FMNL2, FN1, FNBP1L, FOCAD, FOLR1, FOS, FOXE1, FOXN3, FOXO3, FOXP1, FOXP2, FRA10AC1, FREM1, FREM2, FRMD3, FRMD4A, FRMPD2, FRY, FSTL4, FTO, FUBP3, FUT2, FUT7, FXN, FXYD3, FYB1, G6PD, GABBR1, GABBR2, GABRB1, GABRB2, GABRB3, GABRG3, GABRP, GABRR2, GAL, GALNT10, GALNT13, GALNT14, GALNT17, GALNT18, GALNT5, GALNTL5, GALNTL6, GALP, GAREM1, GARIN2, GAS7, GATA3, GATAD2A, GATAD2B, GBE1, GCKR, GDF5, GEMIN7, GET1, GFAP, GFM1, GFOD1, GFRA1, GFRA3, GGT1, GIGYF1, GJB2, GK, GLI2, GLIS2, GLIS3, GLT1D1, GLT8D1, GLT8D2, GMDS, GNA12, GNA14, GNA15, GNAI1, GNAO1, GNAS, GNG4, GNG7, GNL3, GOLGA1, GOLGA3, GOLGA8H, GOLGB1, GOLM1, GP1BA, GP6, GPA33, GPALPP1, GPANK1, GPC5, GPC6, GPLD1, GPM6A, GPR149, GPR156, GPR158, GPR160, GPR176, GPR183, GPR19, GPR35, GPR37, GPR65, GPR88, GRAMD1B, GRB10, GRB2, GREB1, GREM2, GRIA4, GRID1, GRID2, GRIK2, GRIK4, GRIN2A, GRIN2B, GRIN3A, GRIP1, GRK4, GRK5, GRK6, GRM1, GRM4, GRM5, GRM7, GRM8, GRXCR1, GSAP, GSDMB, GSDME, GSG1, GSTA4, GSTM1, GTF2F1, GTF2H1, GTF2H4, GUCY1A1, GUCY1A2, HAL, HAO1, HAUS1, HBA1, HBB, HBG1, HBZ, HDAC4, HDAC7, HDAC9, HEPHL1, HERC2, HFE, HHLA2, HIBCH, HIC2, HIF1AN, HIF3A, HINT3, HIP1, HIRA, HIVEP3, HK2, HKDC1, HLA-B, HLA-C, HLA-DOB, HLA-DPA1, HLA-DPB1, HLA-DQA1, HLA-DQA2, HLA-DQB1, HLA-DRA, HLTF, HMCN2, HNF1A, HNF1B, HNF4G, HNRNPAB, HORMAD2, HOXC4, HPR, HPSE, HPSE2, HROB, HS3ST3A1, HS6ST3, HSD11B1, HSD17B12, HSDL2, HSF2, HSP90AA1, HSPA14, HSPA1B, HSPA1L, HSPB8, HSPE1-MOB4, HTR1E, HTR4, HTT, HUNK, HYCC1, HYDIN, HYKK, IBSP, ICA1, ICAM3, ICAM5, IDO2, IDUA, IFIT1B, IFNGR1, IFNL3, IFRD1, IFT74, IFT80, IGF2BP1, IGF2BP2, IGF2R, IGLL1, IGSF21, IKZF3, IL10, IL10RB, IL12B, IL12RB2, IL17F, IL17RA, IL17RC, IL17RD, IL17REL, IL18, IL18R1, IL21R, IL23R, IL26, IL27, IL2RA, IL2RB, IL33, IL33R, IL40, IL5RA, IL6R, IL7R, ILDR1, ILF2, ILF3, ILRUN, IMMP2L, IMPG2, INAVA, INO80, INPP4B, INPP5A, INPP5B, INSIG2, INSR, INTS11, INTS13, INTS2, IP6K3, IPCEF1, IPMK, IPO11, IPO8, IQGAP2, IQSEC1, IQSEC3, IRAG1, IRAG2, IRAK3, IRAK4, IREB2, IRF5, IRS1, ISG20, ISM1, ITCH, ITFG1, ITGA4, ITGA8, ITGA9, ITGAM, ITGAX, ITIH1, ITIH3, ITIH5, ITPA, ITPK1, ITPKB, ITPR1, ITPR3, ITPRID1, ITPRID2, ITSN1, IZUMO1, JAG1, JAKMIP1, JAKMIP3, JAML, JARID2, JAZF1, JMJD4, JPH3, KANK1, KAT2B, KAZN, KBTBD12, KCNAB1, KCNAB2, KCNB1, KCNB2, KCND2, KCND3, KCNG2, KCNH1, KCNH8, KCNIP1, KCNIP4, KCNJ6, KCNK10, KCNK17, KCNK2, KCNK5, KCNMA1, KCNMB3, KCNN3, KCNQ1, KCNQ5, KCNU1, KCTD10, KCTD16, KDM1A, KDM3A, KDM4C, KHDRBS2, KIAA0040, KIAA0319L, KIAA1217, KIAA1549L, KIAA1671, KIAA1958, KIF13B, KIF16B, KIF1B, KIF20B, KIF26B, KIF6, KIF7, KIFC3, KIRREL1, KIRREL3, KITLG, KIZ, KLF12, KLF5, KLHL22, KLHL29, KLHL32, KLHL33, KLHL7, KMT5C, KPNA5, KRT1, KRT33A, KYNU, L3MBTL4, LACTB2, LAMA2, LAMA3, LAMB1, LAMC3, LARGE1, LARGE2, LARP6, LARS2, LBX1, LCOR, LCT, LDB2, LDLRAD4, LEF1, LEKR1, LGALS13, LGR4, LHFPL2, LHFPL3, LHFPL5, LHFPL6, LHX6, LILRB4, LIMCH1, LIN28A, LIN7C, LINGO2, LIPC, LLGL1, LMBRD2, LMNTD1, LMTK1, LNX1, LNX2, LOXHD1, LOXL1, LPAR1, LPCAT1, LPP, LRBA, LRMDA, LRP1, LRP1B, LRP2, LRP5, LRPAP1, LRRC18, LRRC20, LRRC31, LRRC34, LRRC4C, LRRC7, LRRIQ4, LRRK2, LSM11, LSM4, LSP1, LSS, LST1, LTA, LTA4H, LTBP1, LTBP2, LTC4S, LTF, LUC7L, LUZP1, LXN, LY6D, LY6G5B, LY6G6C, LY6G6F, LY6K, LYN, LYST, LZTR1, LZTS2, MACF1, MAD1L1, MAGI1, MAGI3, MAGOH, MAK, MAML1, MAML2, MAMLD1, MAN1C1, MAN2B2, MAOA, MAP2K5, MAP3K13, MAP3K5, MAP3K7, MAP3K8, MAP4K4, MAPK10, MAPK4, MAPKAP1, MAPT, MARK3, MARK4, MAST3, MAST4, MATN2, MBTPS2, MC1R, MCAT, MCC, MCCC2, MCF2L, MCHR2, MCM3AP, MCPH1, MCTP2, ME2, MEAF6, MECOM, MED24, MED27, MEF2C, MEF2D, MEGF11, MEGF9, METTL24, METTL2A, MEX3C, MFHAS1, MFN2, MGAT4C, MGAT5, MGST2, MGST3, MIA2, MIA3, MICA, MICAL2, MICAL3, MIIP, MIMS1, MINDY4, MIS18BP1, MITF, MKKS, MKX, MMAB, MME, MMP17, MMP2, MMP20, MMP25, MMP26, MMS22L, MN1, MNAT1, MOB3B, MOB4, MOGAT1, MORC1, MPP4, MPP7, MPPED2, MPRIP, MRAS, MRPL37, MRPL4, MRPL43, MRPL47, MRRF, MS4A6A, MSH2, MSH3, MSH5, MSI2, MSRA, MSRB3, MST1, MTAP, MTCL1, MTDH, MTG1, MTHFD2L, MTMR3, MTURN, MTUS1, MTUS2, MTX1, MUC16, MUC21, MUC22, MUCL3, MUSK, MVB12A, MVB12B, MVK, MX2, MXI1, MXRA7, MYB, MYEF2, MYH14, MYH6, MYH7B, MYH9, MYLK, MYLK4, MYNN, MYO15A, MYO16, MYO18B, MYO19, MYO1D, MYO3B, MYO5B, MYOM2, MYPN, MYT1, NAA60, NAALADL2, NACA2, NACC2, NALCN, NALF1, NAP1L4, NAT8, NAV3, NBAS, NCAM2, NCK2, NCKAP5, NCOA1, NCOA6, NCOR2, NCR3, NDC80, NDFIP1, NDP, NDST1, NDST4, NDUFB6, NDUFB9, NDUFS4, NEDD4, NEDD4L, NEDD9, NEGR1, NELL1, NF1, NFASC, NFIB, NFIC, NFKB1, NFKBIL1, NFRKB, NHS, NIBAN1, NID1, NIN, NIPA1, NIPAL4, NKAIN2, NKAIN3, NKX2-3, NKX2-6, NLGN1, NLGN4X, NLRC4, NLRP1, NLRP11, NLRP13, NLRP4, NLRP9, NMNAT2, NMT1, NOD2, NOL4, NOX4, NPAS2, NPAS3, NPLOC4, NPRL3, NPSR1, NR3C2, NR5A2, NRG1, NRG3, NRG4, NRIP1, NRP1, NRP2, NRXN2, NRXN3, NSD1, NSRP1, NT5DC1, NTM, NTMT1, NTN1, NTNG1, NTNG2, NTRK2, NTRK3, NUDCD1, NUDT17, NUFIP1, NUGGC, NUP205, NUP210, NUP35, NUP37, NUP58, NUP62, NVL, NWD2, NXPE1, NXPE4, NXPH1, NXPH2, OARD1, OAS3, OBP2A, OCA2, OLA1, OLFM3, OLFML2B, ONECUT3, OPRM1, OPTN, OR10J1, OR2L13, OR51B2, OR51B5, OR51B6, OR51E2, OR51F1, OR51I1, OR52I2, OR8A1, OR9Q1, OSBP2, OSBPL10, OSBPL1A, OSBPL2, OSBPL5, OSBPL8, OSGIN1, OSMR, OSTM1, OTOG, OTOGL, OTUD3, P2RY12, P2RY2, P3H2, PAAF1, PACRG, PAG1, PALD1, PALM2AKAP2, PALS1, PANK1, PANX1, PAPSS1, PARD3, PARD3B, PARK7, PARP1, PARVA, PATJ, PAX5, PAX8, PAX9, PBX1, PBX2, PC, PCCA, PCDH11X, PCDH15, PCDH9, PCIF1, PCM1, PCMTD1, PCNP, PCNT, PCSK2, PCSK5, PCSK6, PDE10A, PDE11A, PDE1C, PDE3A, PDE4A, PDE4B, PDE4D, PDE6C, PDE6D, PDE7B, PDE8A, PDGFD, PDGFRL, PDILT, PDSS1, PDZRN3, PDZRN4, PEBP4, PELI2, PEPD, PEX14, PEX5L, PGBD1, PGLYRP3, PGR, PHACTR1, PHACTR2, PHACTR3, PHEX, PHF2, PHF20, PHRF1, PIAS2, PIEZO2, PIGN, PIGQ, PIGU, PIK3AP1, PIK3CB, PIK3CG, PIK3IP1, PIP5K1B, PITPNC1, PITRM1, PIWIL4, PKD2L1, PKHD1, PKIA, PKNOX2, PLA2G3, PLA2G4A, PLA2G4C, PLA2G4F, PLAGL1, PLB1, PLCB1, PLCE1, PLCG2, PLCL1, PLCL2, PLCXD3, PLD5, PLEKHA6, PLEKHA7, PLEKHD1, PLEKHG1, PLEKHM1, PLEKHM3, PLK3, PLOD1, PLPP3, PLS1, PLS3, PLXDC2, PLXNA2, PLXNA4, PMEPA1, PNKD, PNO1, PNPLA3, PNPLA6, POC1B, PODN, POLI, POLQ, POLR1H, POLR3C, POP4, POPDC1, POU2AF1, POU2F3, POU5F1, PPA2, PPAN, PPARD, PPARGC1A, PPFIBP1, PPFIBP2, PPHLN1, PPIH, PPIL2, PPM1H, PPP1R12B, PPP1R18, PPP1R9B, PPP2R1B, PPP2R2B, PPP4R3A, PPT1, PRB2, PRCP, PRDM10, PRDM11, PRDM14, PRDM15, PRDM16, PRDM7, PREX1, PREX2, PRICKLE1, PRICKLE2, PRIM2, PRKAG2, PRKAR2B, PRKCA, PRKCB, PRKCE, PRKCH, PRKCQ, PRL, PRMT1, PRMT8, PRNP, PROM1, PRPF18, PRR16, PRR5, PRR5L, PRRC2A, PRUNE1, PSAT1, PSCA, PSMA4, PSMB4, PSMD3, PSORS1C1, PSORS1C2, PTBP3, PTCH2, PTCHD1, PTGER3, PTGES, PTGFR, PTGIR, PTGS2, PTHLH, PTK7, PTPA, PTPDC1, PTPN14, PTPN2, PTPN9, PTPRC, PTPRD, PTPRE, PTPRG, PTPRJ, PTPRM, PTPRR, PTPRT, PUM1, PUS10, PVALEF, PXDNL, PXMP4, PYGL, QSER1, QTGAL, R3HDM1, RAB14, RAB20, RAB3C, RAB3GAP1, RAB40C, RAB4B, RAB5A, RABGAP1L, RAC2, RAD1, RAD21, RAD51B, RAI14, RALY, RAMP1, RANBP1, RANBP17, RANBP3L, RAP1GAP2, RAPGEF1, RARB, RARRES1, RARS1, RASAL2, RASGEF1C, RASGRF1, RASGRF2, RASGRP3, RASL10B, RASSF5, RAVER1, RBFOX1, RBFOX2, RBL2, RBM11, RBM26, RBP1, RCAN2, RCL1, RCVRN, RDH5, RECQL, RELA, RELCH, RELN, REPS2, RERG, RFC2, RFT1, RFTN1, RFX2, RFX3, RGMA, RGS12, RGS14, RGS6, RGS7, RHBDL1, RHD, RHPN2, RIIAD1, RIMS1, RING1, RIPK4, RIT1, RIT2, RMDN2, RNF144B, RNF149, RNF152, RNF181, RNF182, RNF212, RNF220, RNF39, RNF43, RNF5, RNF7, RNGTT, RNLS, ROBO1, ROBO2, ROR1, ROR2, RORA, RORB, RPA3, RPE65, RPRD2, RPS11, RPS6KA2, RPS6KA5, RPTOR, RRBP1, RRM1, RSBN1, RSPH1, RSPH14, RSPH4A, RSPO2, RSRP1, RSU1, RTEL1, RTF2, RTP3, RUBCN, RUNX1T1, RUNX2, RWDD1, RXFP2, RXRB, S1PR2, SAFB2, SAMD12, SAMD14, SAMD4A, SAMD9, SAMD9L, SAMM50, SAR1A, SASH1, SATB1, SATB2, SAXO1, SBF1, SBF2, SCAI, SCAND3, SCAPER, SCCPDH, SCD5, SCFD2, SCG3, SCHIP1, SCLT1, SCML4, SCN1A, SCN2B, SCN3A, SCN7A, SCN8A, SCNN1B, SCTR, SCUBE1, SDC2, SDK1, SDK2, SEC13, SEC14L5, SEC16B, SEC23A, SELENOW, SEMA3A, SEMA3C, SEMA3E, SEMA4G, SEMA5A, SEMA6B, SEMA7A, SENP6, SERAC1, SERGEF, SERINC5, SERPINA1, SERPINB5, SERPINE2, SERPINE3, SETBP1, SEZ6, SEZ6L2, SF3B1, SFRP1, SFSWAP, SFTA2, SFTPD, SGCD, SGCZ, SGIP1, SGK1, SGMS1, SGPL1, SGSH, SGSM1, SH3BP5, SH3GL2, SH3RF1, SH3TC1, SHANK2, SHC4, SHISA6, SHISA9, SHKBP1, SHQ1, SHROOM3, SIGIRR, SIM1, SIPA1L1, SIPA1L3, SIRPA, SIRT4, SKAP1, SKIC2, SKIL, SLAIN2, SLC10A7, SLC12A8, SLC12A9, SLC13A1, SLC13A3, SLC14A1, SLC14A2, SLC15A1, SLC15A4, SLC17A3, SLC17A5, SLC17A8, SLC19A3, SLC1A2, SLC1A3, SLC22A1, SLC22A12, SLC22A2, SLC24A2, SLC24A3, SLC24A5, SLC25A37, SLC25A43, SLC26A3, SLC26A5, SLC26A9, SLC28A1, SLC28A3, SLC29A3, SLC2A11, SLC2A13, SLC2A9, SLC30A6, SLC30A8, SLC34A1, SLC35D2, SLC35F1, SLC35F3, SLC35F4, SLC36A4, SLC38A7, SLC39A1, SLC39A11, SLC39A8, SLC44A4, SLC45A2, SLC47A1, SLC4A4, SLC4A5, SLC5A11, SLC5A12, SLC67A1, SLC6A13, SLC6A17, SLC6A19, SLC6A20, SLC6A3, SLC6A5, SLC7A8, SLC7A9, SLC8A1, SLC8A3, SLC9A1, SLC9A4, SLC9A9, SLCO1B1, SLCO5A1, SLF2, SLIT1, SLIT2, SLIT3, SLX4, SMAD1, SMAD3, SMAD7, SMAP2, SMARCA2, SMC6, SMG6, SMIM8, SMOC1, SMOC2, SMTN, SMU1, SMURF2, SMYD2, SMYD3, SNAP47, SNCA, SND1, SNRNP48, SNRPD3, SNTA1, SNTB1, SNTG1, SNX13, SNX24, SNX27, SNX29, SNX6, SNX9, SOAT1, SOD2, SORBS1, SORBS2, SORCS1, SORCS2, SORCS3, SORL1, SOX17, SOX6, SP100, SP7, SPAG16, SPATA2L, SPATA31E1, SPATA33, SPATA6L, SPATS2L, SPEF2, SPHKAP, SPIDR, SPINK8, SPINT1, SPIRE1, SPOCK3, SPON1, SPRED3, SPSB1, SPSB4, SPTA1, SPTBN4, SPTBN5, SRBD1, SRCIN1, SRFBP1, SRGAP1, SRP72, SRPK1, ST18, ST6GALNAC3, ST8SIA6, STAMBPL1, STARD13, STARD3NL, STAT3, STAT4, STAT5B, STIM1, STIMATE-MUSTN1, STK10, STK11, STK24, STK26, STK3, STK31, STK32A, STK32B, STK32C, STK36, STK38L, STK4, STK40, STON2, STOX1, STOX2, STRN3, STRN4, STXBP4, STXBP5, STXBP6, SULF2, SULT1B1, SULT2B1, SUMF2, SUN5, SURF4, SUSD4, SUSD5, SUV39H2, SV2B, SV2C, SVEP1, SVIL, SWAP70, SYCE3, SYCP1, SYK, SYNDIG1, SYNE1, SYNJ2, SYNJ2BP, SYNPO, SYT1, SYT14, SYT17, SYT9, TAB2, TACC1, TACC2, TACC3, TAF15, TAF1B, TAF3, TAF4, TAF5L, TAFA1, TAFA2, TAFA5, TANC1, TAP1, TAP2, TBC1D1, TBC1D21, TBC1D22A, TBC1D26, TBC1D2B, TBC1D31, TBC1D5, TBC1D9, TBCA, TBCEL, TBCK, TBX10, TBX2, TBX21, TBXAS1, TCERG1, TCF19, TCF25, TCF3, TCF4, TCF7L1, TCF7L2, TCP11, TDO2, TECRL, TECTB, TEKTL1, TENM1, TENM2, TENM4, TERT, TESK2, TESMIN, TESPA1, TET2, TEX36, TFAP2B, TFAP2D, TFB1M, TFDP2, TFF1, TFR2, TGFB1, TGFBR2, TGFBR3, THADA, THBD, THRB, THSD7A, THSD7B, TIAM1, TIAM2, TIMELESS, TIMM21, TIMM23, TIMP2, TIMP3, TIPARP, TJAP1, TJP2, TLE4, TLL1, TLR1, TLR10, TM7SF2, TM7SF3, TM9SF4, TMC1, TMC2, TMCO1, TMEM108, TMEM131L, TMEM132B, TMEM132C, TMEM132D, TMEM183A, TMEM201, TMEM213, TMEM233, TMEM254, TMEM258, TMEM39A, TMEM51, TMEM79, TMEM87A, TMOD1, TMPO, TMPRSS15, TMPRSS4, TMPRSS6, TMTC1, TMTC2, TNFAIP3, TNFRSF11A, TNFRSF11B, TNFRSF13B, TNFRSF19, TNFSF11, TNFSF15, TNIP1, TNNT3, TNPO3, TNR, TNRC6B, TNS1, TOGARAM1, TOMM40, TOP3B, TOPAZ1, TOX2, TP63, TPO, TPPP, TPTE2, TRAM2, TRAPPC11, TRAPPC3, TRAPPC9, TRDMT1, TRDN, TREM1, TRIM10, TRIM15, TRIM31, TRIM39, TRIM41, TRIM46, TRIM9, TRMT9B, TRPM3, TRPM8, TRPS1, TSBP1, TSHR, TSHZ2, TSPAN11, TSPAN14, TSPAN15, TSPAN18, TSPEAR, TSPYL5, TSSK6, TTC3, TTC6, TTC7A, TTC7B, TTL, TTLL11, TUBD1, TUBGCP3, TUSC3, TXNRD2, TYK2, TYMP, UBASH3B, UBE2D2, UBE2J1, UBE2L3, UBE2Q2, UBE2V1, UBE3C, UBE4B, UBLCP1, UBQLNL, UBR7, UBXN10, UBXN11, UBXN4, UCK2, UFSP1, UGGT2, UGT1A10, UGT2B7, UGT3A2, UHRF1, UMOD, UMODL1, UNC5C, UNCX, UPB1, UPK1B, UQCC1, UQCC2, URI1, UROC1, USF3, USH2A, USP22, USP3, USP40, USP43, USP47, USP8, UST, UTRN, UTS2B, VANGL1, VARS2, VASH2, VAT1L, VAV2, VAX2, VDR, VEZT, VIT, VLDLR, VOPP1, VPS13B, VPS37A, VRK3, VSIG2, VSTM1, VSTM2A, VSTM4, VWA3B, VWA7, VWA8, VWF, WAPL, WASL, WDFY3, WDFY4, WDR12, WDR20, WDR33, WDR37, WDR72, WDR82, WHR1, WHRN, WIPF1, WIPF2, WIPF3, WNK2, WNT16, WNT3, WNT3A, WNT4, WRN, WSCD2, WWC1, WWOX, WWP2, WWTR1, XIRP2, XKR4, XKR6, XKR9, XPO7, XRN1, XYLT1, YBX3, YEATS2, YES1, YJEFN3, ZBP1, ZBTB11, ZBTB20, ZBTB38, ZBTB46, ZBTB7C, ZC3H3, ZC3H7A, ZC3HAV1, ZDHHC17, ZDHHC19, ZDHHC6, ZFAT, ZFHX3, ZFP90, ZFP91, ZFYVE28, ZGPAT, ZHX2, ZMAT4, ZMIZ1, ZMYND11, ZNF112, ZNF207, ZNF229, ZNF276, ZNF282, ZNF300, ZNF311, ZNF318, ZNF365, ZNF366, ZNF385B, ZNF385D, ZNF395, ZNF396, ZNF407, ZNF415, ZNF423, ZNF468, ZNF516, ZNF555, ZNF607, ZNF608, ZNF638, ZNF652, ZNF667, ZNF697, ZNF704, ZNF71, ZNF789, ZNF804B, ZNF81, ZNF827, ZNF83, ZNF831, ZRANB3, ZSCAN12, ZSCAN26, ZSCAN31, ZSWIM3, ZWINT
